Paper: PMC8380335
Source: Rummagene, which extracts columns of genes from supplementary tables. Genes are given as human symbols even where the study used another organism, and not in the table's order.

Column: 13148_2021_1148_MOESM9_ESM.xlsx-13BNGenesMN_AllNum-Unnamed_1
Caption: Additional File **9**  Additional file 9: Table 3. Distribution of the 52 genes in meQTLs by each causal model
Genes (49): MAB21L4, ERV3-1, CCDC32, GGT1, PAX8, AARS2, HLA-DQB1, RNF157, PCDH20, KLHDC10, BTNL8, XRRA1, HLA-DRB5, PYGL, DDTL, RARRES2, ADH4, GSTT2, PTGR2, ACCS, HLA-A, CYP4F11, ECHDC3, METTL27, PPIL3, PEX6, TRPV3, PSORS1C1, DMRT2, GSTT2B, POLR2J, THNSL2, LDHC, WFDC3, SRD5A3, DNAJC15, GSTA1, YBEY, OMA1, GSTM3, SLC25A1, ST6GALNAC3, GSTT1, NLRP2, CD151, POU2AF2, MCOLN2, RABEP1, MRI1

Column: 13148_2021_1148_MOESM5_ESM.xlsx-independent_eQTMs-Gene
Caption: Next, we found **5**  Additional file 5: Data 2. List of independent eQTMs
Genes (154): GABRB3, SLC23A1, SULT1C2, LYPD6B, DDO, SCGB2A1, XRRA1, SULT4A1, ADORA2B, BTNL8, CELSR1, METTL27, NLRP2, RBM24, SLC13A2, GSTT1, MPST, SCEL, PARP8, MRI1, ERV3-1, CYP4V2, FOXA2, HOXB13, SPATC1L, ASPG, MAB21L4, SMN2, TDRD1, CPA6, KLHDC7A, OMA1, VDAC1, FEV, HOXA13, GSTA1, HOXD10, BAMBI, NEBL, DNASE1, DPEP1, ECHDC3, ST3GAL4, PKN3, LAIR2, MUC12, CACNA1A, PAX8, KLHDC10, SLC51A, PPIL3, POU2AF3, FAM3B, HAS3, GSTM1, GAL3ST1, CEL, PYGL, PEX6, AARS2, ST6GAL2, SRD5A3, VPS16, SST, B3GNT7, HOXB8, PITX2, THRB, PPY, CYP2C18, ADRA2A, ABHD5, CD151, ARSJ, B4GALNT2, CCDC32, GGT1, GSTM3, TNFRSF25, ASAP3, RARRES2, LMTK1, PSORS1C1, PRAC1, PCDH20, GCNT2, PTGR2, CRYBA2, GLDN, HLA-A, RABEP1, BLCAP, ACCS, WFDC2, ST6GAL1, PROM1, KIF5C, SLPI, ST6GALNAC6, HLA-DQB1, EYA2, IRS1, GSTT2B, PLLP, POLR2J, DMRT2, POU2AF2, FRZB, IGFBP2, RBP4, HOXB6, NICOL1, YBEY, DDTL, MT1A, TNNC1, TRIM58, ISL1, GSTT2, ST6GALNAC3, HOXD11, CHST5, WFDC3, HOXC8, HOXD13, SPESP1, HOXC6, INSL5, CYP4F11, DNAJC15, HLA-DRB5, SLC25A1, PRND, ATF7IP2, DPYSL4, TRPV3, CPB1, CGNL1, SPTLC2, LDHC, SLC28A2, ADH4, OLFM4, TUSC3, HLA-G, RNF157, S100P, MAN1A1, L1TD1, CTSE, THNSL2, ZNF232, MCOLN2, SLC60A1

Column: 13148_2021_1148_MOESM6_ESM.xlsx-independent_eQTLs-Gene
Caption: Additional file 6: Data 3. List of independent eQTLs
Genes (350): RCCD1, SSTR2, TK2, CHURC1, MPHOSPH6, BORCS7, POU2AF3, WFDC3, EXOC2, DUSP18, MAB21L4, TRIT1, NQO2, CAPN9, CD151, RTCB, ATP5PB, DTNBP1, OR7D2, MBLAC1, HSD17B12, SFMBT1, MRPL21, THNSL2, GTSF1, NCAM2, PNLIPRP2, SURF1, DNAJC15, ZNF155, GGT1, ARSA, CD1D, TAPBPL, ADCY3, KCNS3, PPIL3, CYP4F11, FTSJ3, STX17, XRRA1, EXOSC6, ZNF718, MCTP1, TBC1D3F, METTL27, MYOM2, CRIPT, CDC42, NLRP2, DDX59, ZSWIM7, TMEM200A, ZNF772, OSBPL6, SPAG7, STAT6, PHOSPHO2, ELP5, POMZP3, CNGA1, MIF, YBEY, ATG10, RGMB, PYGL, ARHGEF35, DRAM2, COMMD7, MTHFSD, C1D, SRSF6, TRIM9, PSPH, STEAP3, MLXIP, GTF2H1, AGA, LDHC, CRAT, BTNL8, RARRES2, ACBD3, OSGEP, ENTR1, MRPS18C, SLF1, TXNDC5, HS3ST6, MRPL43, HLA-DQB1, UACA, ZNF334, LIAS, CYP3A5, PCGF2, TPGS2, MSH3, NAB1, GLDC, DHRS1, MMUT, PTGR2, TYW1, MIX23, PSCA, AARS2, FKBP1B, WASHC2C, RNF157, XAB2, HLA-DRB5, BKGD, KYAT3, UGT2B7, TRA2A, MMAB, SMIM19, UBXN2B, SMIM20, MGMT, ST20-MTHFS, TTC32, ZNF681, CYP27A1, STIMATE, NDUFS5, BTN3A2, RARRES1, GRHPR, CNTNAP2, DRC8, MICB, BCR, POGLUT1, HIBCH, ERV3-1, ADH4, GSTM3, RABEP1, ENTREP1, ACCS, SCAMP5, NUDT2, CDC16, CCDC32, DIP2B, H6PD, PLGLB1, GSTA1, PLGLB2, RETNLB, LIAT1, SLC25A1, PNMA8A, DDX11, NMRK1, SLC44A5, POLE4, DDT, PAX8, ZNF880, TMEM220, NUB1, ECHDC1, CIB2, RAB3IP, ERMAP, SOS1, OLA1, GSTT2B, SRD5A3, CYP4F2, STIM2, CCDC25, SH3YL1, RBIS, TMEM43, INTS12, MAP10, NCAPD2, COL9A1, GBP3, WARS2, FKBP1A, PAAF1, AXDND1, RAD51C, PTER, PROC, ARL16, ZNF264, MOCOS, FLRT3, DDTL, ICMT, CPNE1, XXYLT1, NSA2, CHPT1, NTPCR, GSTT1, SIRAL2, RABGAP1L, NID2, RETREG1, RITA1, UBXN6, ZDHHC2, PDZK1, FADS2, C19orf12, NIN, TOR1A, ST7L, CHST13, NIPAL2, NAT8, KRT1, FUT2, NDUFV3, TYW1B, DCTN5, VRK3, SPG21, DECR2, SNAP29, GSDMB, SIGLEC12, STYXL1, WDR48, PRELID1, PANK1, INTS4, SSR1, UBR7, PEPD, RPS23, IQCB1, MYOF, SLC16A9, ORMDL1, ERAP1, WBP1L, ATP5MK, KCTD10, FBXO28, TIPRL, UBA7, TFB1M, DMRTA1, BLOC1S5, GNG4, LDAH, ST6GALNAC3, SVBP, POU2AF2, MTG2, GPX7, ELMO1, ZNF506, METTL21A, SRR, MTRR, IGF2R, ZFAND2A, STOX1, IGFLR1, SPATA6L, TAFA1, SPSB2, OMA1, ENDOD1, ABCC4, LYZ, HLA-A, CHRNA1, MLH3, CABCOCO1, GSDMA, SNX13, QRSL1, BOLA2, MZT2A, PHF5A, TEFM, CLIC6, ERAP2, RGS14, UFSP2, MRPL34, RPL31, ELP3, TMED6, TMEM231, CBR1, PSORS1C1, B3GLCT, ENOSF1, TRPV3, SLC67A1, STMP1, ZNF726, CDHR1, POLR2J, CAMKK2, CYCS, NT5E, GNAI3, ATMIN, MS4A12, SMYD4, MXI1, KLHDC10, HEBP1, FN3KRP, ECHDC3, CDA, MRPL35, GSTT2, TMBIM4, LRRC23, PEX5, PEX6, MTHFS, PCDH20, MSI1, DTX2, MCOLN2, AKR1C1, SPATC1L, EEF1A1, CAPN12, RPP14, ASAH1, DMRT2, MRI1, AKAP10, TIMM10, CFAP410, WHAMM, RPL27A, CHMP4C, SGPP2, YIPF5, COPG2, HMBOX1, SLC28A2, EIF2A, CENPU
